Paper: PMC10810493
Source: Rummagene, which extracts columns of genes from supplementary tables. Genes are given as human symbols even where the study used another organism, and not in the table's order.

Column: pbio.3002169.s015.xlsx-1_DESeq2-Homolog
Genes (19): TOGARAM2, TTN, EPHA3, EML1, PTCH2, MYCBP2, OPN1LW, B4GALT1, KLK1, CYP11A1, GARIN6, THSD7A, ZNF835, FGFRL1, GSTM3, SYNE2, PTF1A, MFAP4, ZNF776

Column: pbio.3002169.s015.xlsx-2_Figure6D-Homolog
Genes (10): VSX2, FOXF2, LHX3, HAND2, DMRT2, IRF4, NKX2-1, MLH3, IRX6, NKX6-2

Column: pbio.3002169.s015.xlsx-2_Figure6D-Homolog_1
Genes (8): TBX6, HHEX, EBF3, PTF1A, UBE3C, ZIC4, ASCL5, ONECUT2

Column: pbio.3002169.s015.xlsx-3_Figure6E-Homolog
Genes (10): DSEL, SUV39H2, ROR1, RGR, RUSC1, PPP1R3B, MAT2A, COL18A1, NPC2, PCNX2

Column: pbio.3002169.s015.xlsx-3_Figure6E-Homolog_1
Genes (9): UXS1, GRM5, SIX3, SBSPON, MSX2, CTRB2, TYRP1, ONECUT2, EIF3A

Column: pbio.3002169.s015.xlsx-4_Figure6F-Homolog_1
Genes (9): CHRD, TP53I11, ALOX5, ELL, CRISPLD2, SASS6, GLIPR1, GABRR2, AFG3L2

Column: pbio.3002169.s015.xlsx-5_Figure6G-Homolog_1
Genes (8): FHDC1, DLX2, RHOQ, RAC1, PCDH18, LAMA2, PRICKLE2, CDH18

Column: pbio.3002169.s015.xlsx-6_Figure6H-Homolog
Genes (28): FHL2, TSTD1, PLEKHO2, GLIPR2, DEPDC1B, CCDC62, TTLL12, SOD2, PRODH2, HAND2, ZAN, SPNS1, SULF1, TTC22, PLEC, CTNNAL1, ENPP3, FOXF2, SUV39H2, FUT8, VGLL2, MRC1, PPP1R3B, CECR2, CALML3, DSEL, IRX6, FHOD3

Column: pbio.3002169.s015.xlsx-6_Figure6H-Homolog_1
Genes (9): MAP10, ZIC3, LGR4, TBX6, A1CF, GJB4, NCAN, S1PR1, GAS2
